Paper: PMC9508627
Gene lists read by software from the paper's tables and supplementary files (Rummagene). Names were converted to human gene symbols, whatever the organism studied; row order is not kept.

Column: main.nxml--Genes_n_45
Caption: prescriptions of the selected PGx drugs which are substares for the three mentioned pharmacgenes (**Table 3**)  Percentages of prescribed items possibly affected by various pharmacogenesABCG2ACEADD1ADRB2APOEATICCACNA1SCES1CHRNA5CPS1CYP2A6CYP2B6CYP2C9CYP2C19CYP2D6CYP3A4CYP3A5CYP4F2DPYDEGFRFCGR3AFVLHLA-AHLA-BHLA-CHLA- DPB1HPRT1IFNL3 (IL28B)IFNL4ITPAMTHFRMT-RNR1NAGSNAT2NUDT15OTCPOLGRYR1SCN1ASLC19A1SLCO1B1TNF-αTPMTUGT1A1VKORC1Total prescribed items
Genes (41): ABCG2, ACE, ADD1, ADRB2, APOE, ATIC, CACNA1S, CES1, CHRNA5, CPS1, CYP2A6, CYP2B6, CYP2C19, CYP2C9, CYP2D6, CYP3A4, CYP3A5, CYP4F2, DPYD, EGFR, F5, FCGR3A, HLA-A, HLA-B, HLA-C, HPRT1, IFNL4, ITPA, MTHFR, NAGS, NAT2, NUDT15, OTC, POLG, RYR1, SCN1A, SLC19A1, SLCO1B1, TPMT, UGT1A1, VKORC1

Column: mmc5.docx-0-Gene
Caption: Supplementary Table S5
Genes (5): CYP2B6, CYP2C19, IFNL4, ITPA, NAT2

Column: mmc3.docx-0-Gene
Caption: Supplementary Table S3
Genes (12): ATIC, CYP2D6, CYP3A4, CYP3A5, DPYD, EGFR, FCGR3A, HPRT1, MTHFR, NUDT15, TPMT, UGT1A1

Column: mmc6.docx-0-Gene
Caption: Supplementary Table S6
Genes (13): CHRNA5, CPS1, CYP2A6, CYP2C19, CYP2C9, CYP2D6, CYP3A4, HLA-A, HLA-B, NAGS, OTC, POLG, SCN1A

Column: mmc4.docx-2-Gene
Caption: Supplementary Table S4
Genes (9): ABCG2, ADRB2, CACNA1S, HLA-A, HLA-B, HLA-C, NAGS, RYR1, TNF

Column: mmc2.docx-0-Gene_1
Caption: Supplementary Table S2
Genes (12): ABCG2, ACE, ADD1, APOE, CES1, CYP2C19, CYP2D6, CYP4F2, HLA-DPB1, NAT2, SLCO1B1, VKORC1

Column: mmc1.docx-0-Gene
Caption: Supplementary Table S1
Genes (5): CACNA1S, CYP2B6, CYP2C9, CYP2D6, CYP3A4
